Paper: PMC12121245
Source: Rummagene, which extracts columns of genes from supplementary tables. Genes are given as human symbols even where the study used another organism, and not in the table's order.

Column: 13020_2025_Article_1132.nxml-Table_1-RNA
Genes (6): HMOX1 SREBF1 NQO1 GAPDH SCD FASN

Column: 13020_2025_1132_MOESM5_ESM.xlsx-Tabel1-Target
Genes (25): MMP9 CASP8 STAT1 HIF1A IL10 TNF TLR4 AKT1 EGFR MTOR IL6 PPARG CCL2 GAPDH STAT3 CXCL8 TGFB1 HMOX1 CCND1 BCL2 NFE2L2 ALB SIRT1 ESR1 TP53

Column: 13020_2025_1132_MOESM7_ESM.xlsx-Sheet1-Targets_of_ALD
Genes (828): SERPINA1 NPY MME MPRIP PIK3CD GANAB ATL1 ABCC8 RNF220 AKR1A1 UGT1A1 NCF1 LEP CCL16 PKHD1 SYNJ1 SOCS3 CAV1 NBAS IL6 MBL2 VEGFA FUT1 ATP13A2 PCSK9 GSTA2 ABCF1 INS IL4 NDRG1 LDLR CDKN1A F2 BRCA1 TM4SF4 YARS1 DNM2 ACTC1 FASN IL18 CD59 MBOAT7 CXCR4 ABCD4 INSR ABCA2 SIRT1 NOX4 KRT8 CHST3 GJB1 SNCAIP MUC2 BCKDHB NT5E SPINK1 GABRA2 PFKL MAPK14 ADAM17 MUC1 GALC THPO FOXD3 DBT POGLUT1 MIF G6PD NOTCH2NLC PEX12 ALDOC HSPA4 ALAD EPHX1 HLA-A FA2H GFER HLA-DQA1 NCF2 ST8SIA4 UROD NAP1L5 DDIT3 GATA4 IGF2R HLA-DQB1 GBE1 NOTCH3 CEACAM5 CDC25A ALPL NPPB BUB1 STARD8 XBP1 BMAL1 FGD4 PPM1K CYP21A2 IRGM F9 CHIT1 ATP1A1 ACOX1 IL23R PRKN TMEM67 HADH ABCC4 FGFR1 GYG1 ATP2C1 SERPINE1 SH3TC2 IL10 TRMU PKD2 DNAJB4 LARS1 TRPV1 LEAP2 CDH16 DNAJC5 ABCB1 IL1A MSR1 PEX1 SLCO1B1 FFAR4 ABCC3 ABCA4 MPO APP ABCC10 SLC22A6 EARS2 NOS3 DBH ABCA7 CDKL5 AR SOD1 HK2 CAPN1 SLC6A4 SAG GLS2 HCAR2 GLA SFRP4 DDC EIF2S1 ACHE MARS1 CCND1 ERBB2 FAS CYP7B1 AKT2 PPARD SCP2 PDE11A HP PEX19 FANCD2 ERCC2 ABCB11 MTRR MFN2 MOG ABCA10 HEXB PDGFRL RET ABCG5 EIF2AK2 HOXD10 HPRT1 JPH1 KIT CASP8 ARCN1 ELOVL4 ITPR3 FASLG LEPR NF1 SNCA PPP4R4 CFH SNCB F8 SMAD1 CEP290 ADA PON2 SOAT1 ALDH2 ELANE CX3CR1 ADH1B FST CXCL14 DRD2 CTSB PRSS1 SREBF2 LMNA OIT3 ADH7 NR4A2 CREBBP ABCB4 IL33 RETN VHL TLR2 KALRN LAG3 MTTP PRKAA1 NGF LPL CBLB GFAP RFLNA CALCA SPHK2 CREB1 LTF PLIN2 PEX13 NLRP3 YME1L1 TNFRSF11A ALB TG SCN5A VWF GGT1 HADHB PSMC5 MECP2 CDKN2A CTLA4 PIK3CG TNFRSF1A ABCB10 ADH4 IRS1 SLC27A2 ABCC9 ENG UCHL1 BSCL2 NFE2 NXN KEAP1 PHKA2 CYP1A1 TLR5 PYGM ADH1C H2AC18 RAB7A TNFRSF1B HNRNPA1 L1CAM IL22 GDNF ATF4 AKR1B1 ATXN1 GBA1 FOCAD PGR APOH PTEN AGT SAA2 INAVA ALOX15 TARDBP CES1 PPIG PKD1 C16orf82 PECAM1 DERL2 PIANP NPC1 CHMP2B SIRT3 GYS2 OTC ARG1 FGF21 ARPC1B CASP1 CCL2 ABCA1 IGF1 CAV3 CHRNA3 ADAM10 CD4 TH MAPT PPP1R2C ABCD3 CP PTPRC NRAS GSTT1 ZNF827 VLDLR EGFR SCD CFTR C9orf72 ACADS ABCG8 TTK RPS27A IRF3 CCR6 HEXA PPARA ABCA5 MMP9 CYP27A1 RXRA PSEN1 MICU1 EPO PSAP HFE KCNJ5 CYLD PFKFB1 NHLRC1 ESR2 ASAP3 CXCL6 ABCB9 XPR1 DYNC1H1 GYS1 IL6ST XDH TF CCN2 BDNF SLCO1B3 CRP ABCG2 COL4A1 MAOA GIGYF2 SERPINA3 HLA-B MST1 MAPK3 ABCC12 TRPV4 CXCL2 SAR1B NOTCH1 HAVCR2 ATP7B ABCG1 SMPD1 ABCC1 MAOB COPA CYBB SLC6A3 POLG ADRA2A IL37 AHR UCP2 PPARG JAK2 ABCC6 PPP1R3B NAT2 ELOVL1 CYP2E1 SF3B3 NAGLU AKT1 ATXN2 ADH1A SLC6A8 PDE8B HNF1B PANK2 PPARGC1A PLA2G6 FABP1 KRAS SPAST GARS1 GSK3B MAT1A ADIPOQ IL17A SELE ADH5 SLCO6A1 CEBPB EIF4G1 ACSBG1 IGFBP1 AGL GSTM3 STAT1 ADD1 ARRB2 STARD13 GAA CYP2D6 DRD4 CLEC4E FMO4 NCAN HBB LRP1 CAT SP110 MBP NAMPT GCK GDAP1 UMOD TP53 MPV17 TFRC TYR PDGFB LRP6 ASPA COX6A1 CPT1A ABCC2 LIN28A SMARCA4 PSMD14 CCL5 SLC19A3 APOB NR1H4 CTRC SKP2 IL1R1 GNAS PHKG2 LIPA MTHFR MYOM2 MT-ND1 EDN1 SLC11A1 PLEKHG5 PIWIL2 TAP1 PEX6 PEX5 CHAT SQSTM1 TM6SF2 LRRK2 HGF HNF1A FOXO4 PRKCSH RARB ST6GAL1 RBP4 PON1 SNX21 SRF APOC3 PEX16 AGER MSH2 DHRS11 S100A12 CD27 RIPK1 EPM2A IL1RN GRIN2B BMPR2 ABCD1 AVP ARID1A HTT NR1H2 CYP19A1 IL16 PARK7 F5 TMEM59 NR1I2 OGG1 STIM1 RIPK3 TREM2 REN RHCE CHCHD2 ANXA11 CD36 ITCH NOD2 PMP22 CCR5 MFSD8 LRP5 NR1H3 MED25 ESR1 HLA-DPB1 ADORA2A AGXT SFRP5 EGR1 BRAF SCP2D1 PNPLA2 RLBP1 RINT1 SPTBN1 CDH17 BCL2 ABCC11 HNRNPA2B1 SORL1 EHHADH SMARCA2 ABCA12 TRIM2 GNB4 MAPK1 SULT1E1 ALDH1B1 HTRA2 ELP1 SLC25A6 IRF5 SEC61A1 APOE MTR PMS2 S100A4 PRF1 CLU PYGL MAG KIF1B GNB3 NPC2 ABCA8 ZFAT PLP1 PTP4A2 CERS6 TIMP1 SAA1 ABCA9 CYP3A4 LPA ADORA1 ABCE1 SLURP1 SLC27A5 IL1B GHRL PALB2 PROM1 ATP7A MPZ CHD1L IGF2 SERPINA6 PDE4A RNF41 SLC39A13 HNF4A PRL PRNP VCP MT-ATP6 FARSB HMOX1 PNPLA3 FIG4 BMP6 ACE EGR2 RPL36A-HNRNPH2 CD34 CETP SEPSECS CYP4F2 ADM CYP1A2 ABCA6 CASP3 ABCC5 CALCB SMAD4 NR3C1 CTNNB1 APC TGFA CYBA GABPA MEIS1 ALDOA MTMR2 CDH1 HLA-DRB1 ECM1 TBXAS1 DOCK11 CLEC4G KRT18 PGAM2 HARS1 ATG16L1 ABCA3 CHCHD10 TAP2 PMP2 POMC COLEC10 ZNF367 GJA1 AMACR SOD2 ARSA G6PC1 ALDH1A1 REG3G HSP90AA1 GPI TTR NR5A2 LYN GLDN CXCL8 TMED2 ZNF687 CSF1R ABCB7 ACTB PSEN2 PTP4A1 PAX6 HSD17B4 EGF ZAP70 LZTR1 BRCA2 GUCY2D COL1A2 TSC2 UROS HTR2A DZIP1L FBP1 CBS ITGB1 MET HDAC11 CADM3 TERT ENPP1 UCHL5 PHLDA2 CHN2 HPGDS ID2 ACOT7 ALDH9A1 NFE2L2 ABCG4 IL19 MTOR HAMP PEX26 ERCC1 HADHA SPP1 NR3C2 BCHE ROS1 PIK3CA HSPA5 GNE NQO1 APOA1 FBN1 TNF GSTA4 COL1A1 XRCC1 GPT BRIP1 TUG1 SLC17A5 SREBF1 RHD AARS1 PDCD1 PLG UBB SHH LCAT GRN HMGB1 TNFSF11 STAT3 DNAJC13 PINK1 ZEB2 DHFR TNFRSF11B PEX10 GSTP1 FCGBP NR0B1 ANXA2 COMT IL12B COX7A2 SAMHD1 JAG1 HSPB1 CD14 PHKB JUP ALPP STX1A RYR1 NPPA SLC25A17 TJP1 APBB1 DNAJB11 HRAS TNNI3K HLA-DOA BCAP31 ICAM1 CLEC4M TGFB1 SLC2A2 GLS SYP GOLM1 DHX16 CNR1 ATXN3 CSTB CALB2 HTRA1 FUS PKLR IFNG CXCL1 DLC1 AGTR1 P2RX7 TLR4 FMO1 MIP NR5A1 NFKB1 WASHC5 VCAM1 ABCD2 AFP SLCO1A2 AKT3 FDFT1 CST3 MGMT HIF1A ALDOB KIF1A TBP GSTK1 CHRNA4 LAMP2 ALG8 SEC63 CYP11B2 HSD17B13 VDR SLCO2B1 TBK1 CD44 GSTM1 ABCB6 DNMT1 GAPDH CTSD PHOX2B CDKN3 ACOX2 PIK3CB NOS2 DEPTOR PLXNB3 DNAJC6 ECE1 NEFL MYO5B IL2 HSPG2 OPTN TNFRSF13C BACE1 PRKAG2

Column: 13020_2025_1132_MOESM7_ESM.xlsx-Sheet1-Targets_of_JGST_Herb; 13020_2025_1132_MOESM7_ESM.xlsx-Sheet1-Total_JGST_target
Genes (1185): PLAU BRD4 TTR DYRK4 REN KCNQ1 CTRB1 GRK5 ADRB3 ADAM33 HTR2A SLC27A4 CA2 LTB4R CDC42BPA PCSK7 AR CTSS PI4KB HDAC8 CHRNA3 PLA2G4C SERPINH1 ATP12A PLA2G1B SELE MAPK11 PTGS1 IGFBP5 MAP3K11 HDAC6 SLC22A12 XDH CALCRL EGLN1 MCHR1 APP TLR8 HTR1A KCNJ11 EDN1 CRHR1 ALK DMPK CTSF FBP1 CES1 MAP3K12 KDM4D DDR1 GPR55 PGGT1B MGAM TAB1 ROS1 FAP MKNK1 HSD17B3 ADAM9 CDC25C GSTM2 PLAUR SCN10A DAGLA SERPINA6 PIK3CD CHRND PPARG TKT PARP4 PTPRC FGR NQO1 TDP1 GABRA1 ERBB2 TLR9 CXCL8 ALOX5AP HCAR2 SRC SLC1A3 SCN5A ABCB1 CA3 SLC6A7 DUSP1 FABP5 ABHD6 PDGFRB BMP1 KDM4A RARA HIPK2 LYN PAK1 TYMP PLAT RASGRP3 DRD3 CDK9 NCSTN ADORA2B AMPD3 TBXAS1 LIMK1 ADRA2C CYP2C19 AKT1S1 EEF2K NR3C1 BAD RXRA CA14 KCNA5 RHO SLC5A4 UGT2B7 RHOA GBA1 PLG EBP NEK2 SIGMAR1 MMP2 S1PR2 RPS6KB2 FPR1 KCNK3 DDO PTGES2 PTPRB DUSP3 CYP27A1 TNNI3K MAPK3 ADAMTS4 JAK3 RXRG MAP2K5 SLC16A1 SLC6A2 GPR18 CBFB AHR DAO LDHA CA1 CYP1A2 BRPF1 HRH3 KCNK2 HDAC5 MARK2 DYRK1B F2RL3 TRPV1 ACE NEK6 XPO1 EIF2AK3 VCAM1 PCNA CEBPA TRAP1 SLC18A3 CHRNB3 BACE1 UGCG PPARD RGS8 MGLL BTK TAC3 ASAH1 DYRK1A EPHA5 ICMT PAK3 GABRR1 ALDH2 BACE2 BMX NOX1 SERPINE1 DPP9 STS UTS2R AADAT PDE4D CDK3 CYP26B1 CHRNB4 HCRTR2 HCK MMP16 PANK3 ATP4A GRK7 FFAR4 CTSD CELA1 PRF1 SLC10A2 OPRK1 POLA1 CACNA2D1 EPHA4 GNAQ ITGAL MAPK12 EPHA8 TSPO PKN1 AHCY STK17A HTR4 P2RY1 DAPK2 HUNK TLR7 PLK4 GLI2 TBK1 ADRB2 CTSG ACLY CDK5R1 NPY1R PDE4A NOTUM VDR PIK3C2A FYN IL10 PIK3C2G PLAA CBR1 CSK EZH2 CHRNA4 CHEK2 CASP7 PYGM PLA2G2A NR1D1 ACACA MMP9 HTR5A HTR3A FABP4 DAPK1 HLCS GAA FABP3 HDAC2 CENPE KLK1 CCNA1 STING1 SLC6A3 GABRA5 TGFBR1 LIPC ADRA2A FTO S1PR3 SPHK1 CAMK2B KCNJ3 CTSC TACR1 ELOVL6 CFTR ABAT KDM4C KDM5C BRD2 GABRA3 CCNB2 AKT1 CXCR4 OPRM1 CSNK2A1 ICAM1 ALOX12 SIRT2 HSD11B1 F3 BCL2A1 CACNA1B DNPEP FNTB NQO2 JUN ADORA3 YWHAG PTGES MAP4K4 BIRC3 CHUK CSNK1D CCNC ILK DNMT3L CPA1 HTR2B HDAC4 CREBBP TRPA1 GRM3 SCN3A VCP NCOR1 ESR2 MAP3K20 CHRNA1 NUDT1 STK3 FUCA1 CYP2A6 ATM ENPP2 TOP2A SRD5A1 RXRB MAP2K1 GLUL FLT4 OPRL1 CSNK1G1 GABBR2 HTR7 PHOSPHO1 DRD4 PTPRG TPMT AKR1C2 PTPN6 KDM5B SGK3 CES2 OXTR ALOX15 GLRA1 PARP3 AKR1B10 CYSLTR1 BCL2L1 MMP14 SLC5A11 PSMB1 DNMT3A PTGER2 NCOR2 GRM1 STK26 NR1H4 AURKB CD81 FOLH1 DYRK2 QPCT EDNRB FADS1 RPS6KA1 GRIK3 PLA2G4A PDE7A LIPE KDM5A ACKR3 CLK4 PGF P2RX7 PRMT8 MMP26 PSEN1 ARG1 P2RX3 RGS4 DRD1 CPB1 GRK2 TERT NR4A1 TK1 GSTM1 FABP1 CNR1 RPS6KA5 HSD17B14 CYP26A1 FFAR1 CA5A SIRT3 NFE2L2 HSD11B2 CSNK1E BLK MPL CA5B CTSB PKM BRD7 NPBWR1 GRIK1 ADH1A LIMK2 PDE2A ST3GAL3 PIP4K2C CHRM1 LAP3 NR1I3 CA6 F2R FUT7 ABCG2 ERN1 PRKCZ SLC6A11 FGFR2 GRIK5 TGM2 MAOA GRM4 GSTK1 PIN1 NEK1 MAPK8 FAAH CSNK1A1 SQLE PPM1B ACACB KCNN3 FDFT1 PDE10A HRH1 MGMT PRKCA BDKRB2 F7 AMY1A IGFBP6 MTAP C1R PTGER4 PSEN2 GPAM RAC1 MAP3K13 CDK7 TOP1 CHRM4 ESR1 HDAC1 GRIK2 KCNJ5 IRAK4 FLT1 IGFBP2 CCND2 ABL1 MALT1 THRA SLC22A6 CLK2 ERCC5 KDM1A MAP3K10 PDE11A APLNR PIM1 LRRK2 DCTPP1 SLC5A1 PTGDR COMT PTPN22 TDP2 CEBPB PRMT6 CTSK MKNK2 MMP13 GC SORT1 AGPAT2 PLA2G4B CYP3A4 NR1H3 PTK2B CAMK2D PRP4K TNFRSF1A CTBP2 ITGB2 SMARCA2 LYPLA2 SLC5A2 NOS3 IGF1R PTPN11 PTPN2 IDO1 ALDH3A1 SMO METAP1 GSK3A CCR3 PLEC IMPDH1 DNM1 PIP5K1C CFD APEX1 MAP3K19 ST6GAL1 EIF4H PLK3 ITK MELK CYP24A1 CCNA2 GSK3B EIF2AK2 CYP1B1 CX3CR1 SGK2 HRH2 CDK4 AURKA ESRRA SLC27A2 STAT3 KAT2B ACVRL1 CTSV MMP10 CHRNB1 ESRRB KCNJ6 KLF4 PBK ALDH5A1 RPS6KA2 BIRC2 PDE3B DHODH POLK MAPK9 CYP2B6 HSP90AB1 CASP1 PNMT PREP GPER1 UQCRB PIM3 MAP3K7 SHH IMPDH2 MAPKAPK5 BDKRB1 GCK CEL MMP15 IKBKB KIF11 S1PR1 CPB2 KCNMA1 FCER2 NPY5R LIPG RORA PARP2 F9 MAP2 INSR P4HTM CALM1 MMP1 CISD1 MAPK13 PTGS2 MAP3K5 TTL CCNB1 DNMT1 SLC6A13 NR1I2 CASP3 AKR1C3 SHBG TUBB1 CHIA CXCR1 MAPK15 DPP8 PPP1CA CYP2D6 CMA1 SREBF2 MPI CCL2 FER PRMT1 NOS2 SMARCA4 TGFBR2 MDM2 GUSB DAPK3 PRKCQ ADAMTS5 AMPD2 CILK1 ACHE ADRA2B PLA2G10 DPP7 EIF2AK1 BBOX1 GRM2 NR5A2 IL6ST PEPD UBA7 TAAR5 GABRB3 MME AKR1B1 GALR3 RIPK2 VHL TNNI3 ADRA1A MIF SCN2A SLC6A9 TMIGD3 MTNR1A ADRA1D CCND3 EPHB1 PIM2 ADRB1 AKT3 IKBKE CTSL F13A1 FNTA NTRK1 AOC3 HSP90AA1 AKR1A1 PLA2G6 PDE1B AAK1 CCNH GRM8 GRK3 CYP19A1 GRIA1 SLC6A4 TGFB1 PIK3C3 GPBAR1 HPGDS CCKAR ALB KCNK9 NLRP3 TAAR1 RAPGEF4 PRKCE LTK NAMPT CA9 CHRNA6 ADA AVPR1A ATP4B GPR84 PDE9A FES AGTR2 DRD2 EPHA2 GRIA2 ATR MAPT PLIN2 TRPM8 ACP1 FOXM1 NMT1 ADH1B ERBB4 KCNH2 TP53 CCNE2 CCNT1 KMT5A CDK6 PRSS1 CCNB3 SLC5A7 CLK1 MAP3K14 PABPC1 AURKC GRM7 TNKS CCR2 GRIN1 IGFBP1 PARP1 XIAP PPARA ENPEP RARB JAK1 KCNN2 GBA2 CDC25A MYLK METAP2 NPM1 TLR4 DDR2 CDK1 PTPRF CLK3 PRSS3 GPR35 CETP HMOX1 TYK2 CYP51A1 BCAT1 MAP3K9 RBP4 PDE8B IKBKG TPO NTRK2 TUBB3 MAPK1 PRCP ADAM17 ADH7 CSF1R BCAT2 MPG EPHB2 PDE5A TTK STAT1 NFKBIA GNRHR CA12 HTR1B KIF20A GPR88 BMP4 PRKACA UPP1 CCR8 ADH1C TEK PPP1CC KDR PDGFRA CCNE1 PRKCB NOS1 RARG CDK2 ACVR1 G6PD SLC1A1 PRKDC PRKAA1 AKT2 USP13 KMO GHSR CCR1 MDH2 PPP5C PIK3CG HDAC3 IGFBP4 PTGER1 MPO CDKN1A BAX EPAS1 NT5E GRM6 TNNT2 GAPDH TPSAB1 LHCGR BCL2 PAOX PTGER3 DGAT1 MCL1 CTSH CYP1A1 GRM5 GAK LSS HMGCR TAS2R31 EPHA7 HSP90B1 HPGD SLC27A1 CYP11B1 ELOC MMP7 RORC FASN TSHR ECE1 PYGL PHF8 EPHB4 IL6 HIPK1 AGTR1 MB ZAP70 MMP3 TYMS MERTK CSNK2A2 ABCC9 TDO2 HPRT1 HASPIN PTGDR2 MDM4 OPRD1 NR5A1 IDH1 PIK3CA SGK1 MAP3K8 MPEG1 NISCH YES1 QRFPR MRGPRX2 MET HTR1F F2 C5AR1 GABRG2 ADCY5 CA13 PORCN EGLN3 EPHA1 MAOB SLC6A15 HIPK3 RIOK2 HAO1 USP10 CD38 TYRO3 ADRA1B CDC25B BRD9 KIT HCRTR1 MAP4K2 GRIN2A PRMT3 NAE1 SOAT2 KLK2 TRPC6 HNF4A ALPL DBF4 MAN2A1 NPY2R CHRNB2 KDM4B NPC1L1 QPCTL BCHE DRD5 GLP1R NUAK1 SREBF1 CHEK1 CAMK2A GRIN2B HSD17B1 NR1H2 MTNR1B HDAC9 CAPN1 HIPK4 CDC42 ELOB CDK8 PLA2G5 CCND1 EP300 HSD3B1 PRKCD STK17B KCNN1 SLC8B1 TRPV3 HRH4 MMP12 PRKAB1 LNPEP IGFBP3 GRK6 GABBR1 TNNC1 MT-CO2 OGG1 GRPR PTGFR ADORA2A MAPK14 CCL5 APH1A SCN9A BRAF CHRNA7 MAN1B1 GLI1 GSR THRB PFKFB3 GLRA2 FEN1 PRKCH KCNE1 AXL SOAT1 SF3B3 MAP2K7 GSDME DUT PDE4C CHRM2 CEBPD HTR2C AVPR2 HIF1A AKR1C1 UBA2 PNP PSENEN RAF1 PSMB8 CA4 RELA GABRA6 PIK3CB TBXA2R APH1B CDA TYR STAT6 DPP4 CCR9 CYP2C9 SYK GSTP1 NPEPPS GABRB2 CPA3 LDHB SELP EZR TACR3 CTRC PLA2G7 PDE3A ROCK1 DHCR7 TARS1 FUT4 CXCR3 PTPRA LCK ALDH1A1 HSPA1A PRKCG BRD3 JAK2 TNF SRD5A2 PFKFB4 WEE1 RCOR1 ELANE GRIA4 CASR COQ8B EPHA3 SNCA BRS3 MTOR KDM4E PGK1 GYS1 CNR2 HDAC7 EPHX1 EPHA6 PI4KA ANPEP RNASEH1 RPS6KB1 AKR1C4 SLC8A1 EPHX2 ASF1A NOX4 PTAFR ESRRG F10 KLF5 SIRT1 FGFR1 PTK6 CAD EHMT2 GCGR LIPA PBRM1 MSR1 NAAA PRPF4 POLB XPNPEP1 LDLR VEGFA QDPR OGA HDAC10 MAP2K2 EDNRA CA7 SORD PTK2 SLC6A1 CHRM5 SPHK2 ADORA1 TXN RNPEP GABRA2 DSTYK PDPK1 SLC9A1 FGFR3 CYP17A1 PDE7B CDK5 MAP2K4 SLC18A2 TNKS2 EPHB3 MAPK10 FLT3 PDF KDM2A ALOX5 LYPLA1 ODC1 PLK1 HTR6 ABCC1 MEN1 HSD17B2 PAK2 SLC29A1 PGD ALPG KCNN4 ACP3 OGT PDE1C KLKB1 CAPNS1 PHLPP2 P2RY12 GLO1 PAM MC4R CDC45 PKN2 CCR4 HTR1D MMP8 TACR2 PIK3R1 CASP8 BAZ2B HTT TNK2 PER2 MC5R RET PRKCI PDE1A CHRM3 HSPA8 CASP2 NTRK3 CAPN2 CASP6 WNT3A SCD PRKD1 EGFR KYAT3 CASP9 PDK1 MAPKAPK2 CHRNG PDE4B SLC6A12 PTPRS LTA4H CYP11B2 LAMTOR5 KCNA3 GSTA1 MAST1 HDAC11 PARP10 PGR RASGRP1 XPNPEP2 NR3C2 TRPC3 NAT1 DDAH1 SSTR3 CDC7 PTGIR MST1R CCKBR CPT1A KISS1R UBA6 RPS6KA3 KCNJ1 SAE1 FABP2 CCR5 RORB TXK ADK ADH4 FKBP1A DHFR ROCK2 CXCR2 CLDN4 PIK3C2B PRKD2 GPR139 PTPN1 PSMB5 ADAM10

Column: 13020_2025_1132_MOESM7_ESM.xlsx-Sheet1-Targets_of_JGST_Swiss_Target_Prediction_database
Genes (530): CNR1 EPHB2 QPCT ESR1 ADRA2C KLK1 AGPAT2 ST6GAL1 PREP HCK HDAC4 PPARA IKBKE TLR9 F2 TBK1 ENPP2 AMPD3 PIP4K2C PSEN1 TXK LCK SLC6A9 SLC8A1 LYN FUT7 OPRM1 SORD PIM3 TNKS2 HCRTR1 PTPRS EPHA2 ADORA3 MAPT LTA4H COMT ADRA1D MTOR S1PR1 GHSR MAP4K4 RET DRD2 PRKCZ PDE4D PFKFB3 PDE7A TOP1 PTGER4 MAPK15 AMY1A PTAFR CDK6 CA2 AKR1C1 UPP1 HSP90B1 PNMT MAP3K8 WEE1 GABRA5 TRPC6 P2RX7 GABRA2 GRM4 CDK4 PDE9A CCNE2 TRPC3 PRKCQ PIM2 CALM1 CCNA1 GSK3A ASAH1 AKR1C3 FNTA FDFT1 CAMK2B CDC7 RBP4 GRM5 CYP19A1 SLC6A4 NR3C1 CXCR2 SCN5A SAE1 VCP TTR BRAF KDM1A CDK1 CTSV KCNA5 CHUK CMA1 SRC CDK7 NOX1 S1PR3 THRB ADORA1 CACNA1B APH1A PRKCG HSP90AA1 CSNK1D NCSTN DHODH BCHE MMP12 PIK3CB PRKCA CHRNA4 CFTR NOS2 HTT KCNH2 PIK3CG RCOR1 TDO2 WNT3A TYK2 CYP1B1 TYRO3 CDK5R1 SLC5A2 GRM2 CSNK2A1 MPG ADA PIK3C2G SLC22A12 SLC6A3 PLAA ADRA1A TACR1 DNMT1 ERBB2 PDE2A FAP GABRA3 ADRA2A HDAC2 FLT1 FLT3 CCNB2 AURKB PTGS1 CCNB1 CDC25C TUBB3 PRKDC PTGS2 AHR EDNRA CD38 PGF DNM1 TAS2R31 EPHB3 PTPN2 BRD3 CA7 MMP1 PDGFRA TRPA1 XDH PRMT3 EPHA1 CTSS CES1 GABRA1 ARG1 SYK BMX GCGR CBR1 YES1 APH1B NPM1 EPHA3 PGR HCRTR2 PRKAB1 MAPK1 RAF1 CHRM3 AXL MAPK11 SLC9A1 DAO CHRM5 PIK3R1 BRD2 CYP1A2 ELANE F3 PGD KCNQ1 KCNMA1 CCR5 MCL1 PDE5A PLA2G10 PDE10A CTSL ADK MMP8 CHRNB2 CTSD CYP17A1 DHFR MAP2K1 PIK3CA BMP1 CYP2C19 KCNE1 MAOA CES2 HDAC10 HSD11B1 FYN BDKRB1 CHRM2 CRHR1 MTNR1A MAPK10 SRD5A1 ADRA1B ICAM1 FNTB RPS6KB2 ITGB2 MAPK13 ST3GAL3 GLO1 SHBG KDR LRRK2 HDAC3 EPHX2 DAPK1 ALOX12 AKR1C4 MMP3 BACE1 EPHA4 EPHA5 MARK2 CA13 MMP7 CASP7 FGFR3 PKM CHRM4 PIK3C2B PNP TTK AURKA BRD4 NEK1 TACR3 SPHK2 RPS6KA3 CCND2 SPHK1 CCND3 ATR TAAR1 SLC6A2 F10 SIGMAR1 EGLN1 CHEK2 CDK3 CNR2 PDGFRB CASP8 CFD CHRM1 PLK4 IKBKB VEGFA PTGER1 NOX4 PIM1 CDK2 ALOX5 PDPK1 GPR88 GABRB2 ADORA2A BCL2L1 PDK1 NEK2 BRS3 PLK1 LNPEP PIN1 TERT PTGES GSTM2 POLB ALPG EPHX1 PI4KB NPY5R NAE1 PYGL CA1 JAK1 PAK1 CHRNA3 ABCB1 PDE4C EGFR IL6ST RXRA PPARG PARP3 KCNA3 HSD17B1 CDC25A RASGRP1 SCD PRKD2 HTR2B EZR CA4 AVPR1A GSK3B AVPR2 CLK2 DUSP3 MMP2 CDK9 LIMK2 TYR RPS6KB1 CREBBP NEK6 AR CDC25B MAP3K19 CPT1A ABCC1 TYMS PRKCD CASP3 TRPV1 CYP1A1 DYRK1A FAAH PRKCB ADRA2B MAPKAPK2 PLA2G2A MC4R YWHAG LSS LTB4R ATM EZH2 ABCC9 IGF1R MPO CYP11B1 AKR1B10 MTNR1B KIF20A JAK3 OPRK1 ALOX15 CLK3 FFAR1 CCNA2 PTK2 MAPK14 CHRNA7 GPR35 CLK1 PLA2G1B PRKCE PDE4B DRD4 APEX1 FUT4 HNF4A BLK HSP90AB1 CSF1R DYRK1B ALPL PSEN2 HTR1A CA5A CAPN2 HTR2C SGK1 GABRG2 AURKC GUSB CHRNB4 GAPDH CCNE1 ROCK1 HDAC11 LIMK1 BACE2 SQLE COQ8B ABL1 OXTR INSR MYLK ODC1 CCR1 AKR1C2 NR3C2 ITGAL HRH3 KDM4E CASP1 SERPINE1 FPR1 FGR HSD17B2 CA6 MDM2 MAP3K14 UBA2 CA14 CA12 PIK3CD HPGD APP HDAC6 MAPK8 RIPK2 CXCR1 CDK5 PKN1 CAPN1 CYP2C9 ESR2 AKR1B1 MMP13 CTSK PER2 PLG CLK4 AMPD2 TACR2 ADORA2B CA5B ALK NPEPPS AKR1A1 PLK3 EPHA6 HSD17B3 XIAP TOP2A DRD3 MAPK3 PTK6 HDAC7 PSENEN MMP9 CTSB MET CXCR4 OPRD1 CA9 MAOB STAT1 PLA2G5 JAK2 MPL KIT POLA1 AKT1 SCN9A ADAM17 TGFBR1 GPR139 CHEK1 TNKS PARP1 HTR2A GABRB3 NUAK1 TEK GRK6 ERN1 MGLL CYP24A1 ACHE PRKCH TBXAS1 ROCK2 FKBP1A STK3 NTRK1 SIRT2 CISD1 ABCG2 MAP2K5 KLK2 ESRRA HIF1A CSK CCNB3 IDO1 EPHB4 CYP11B2 HDAC1 CCND1 HMGCR MAP2 CA3 FLT4 MKNK2 HDAC8 TSPO BTK PTPN1

Column: 13020_2025_1132_MOESM7_ESM.xlsx-Sheet1-228_common_targets_in_JGST_and_ALD
Genes (228): CDC25A AKR1A1 CYP2D6 PIK3CD SOAT1 ARG1 LRRK2 VCAM1 DRD4 DNMT1 RXRA ADA BCHE SLC27A2 DRD2 PDE11A GAA MTOR HSP90AA1 PGR RET PPARG CAPN1 STAT3 SMARCA4 CCND1 CYP1A2 PRSS1 VCP MET ABCC9 FASN NR1H4 HPGDS SLC22A6 RBP4 SNCA NR1H3 ADORA1 COMT RARB VHL MPO GYS1 TNNI3K HCAR2 ALDH2 TTR GABRA2 SIRT3 GSK3B NR1H2 HMOX1 SMARCA2 NOS2 ADH1B NLRP3 CXCR4 GRIN2B XDH MAOA ECE1 SF3B3 MAOB PRF1 FDFT1 TTK IL6ST EPHX1 FABP1 ADH7 HTT HIF1A ROS1 CETP VDR STAT1 GSTM1 ALOX15 ALDH1A1 SERPINA6 SERPINE1 MGMT IL6 SREBF2 APP TERT TBXAS1 ST6GAL1 PYGL SLC6A4 NR3C1 BACE1 KIT TBK1 AR INSR PRKAA1 CSF1R HTR2A EGFR ADH1A TRPV1 ICAM1 NR5A1 NFE2L2 NOX4 LDLR P2RX7 VEGFA ADORA2A CHRNA3 GBA1 CPT1A NR1I2 KCNJ5 NAMPT ADAM17 TP53 SHH SELE TNF CYP27A1 HDAC11 ADRA2A SREBF1 PDE4A PPARD ELANE PIK3CG CCL2 PYGM EDN1 ADH1C CCR5 AKT2 ESR1 NQO1 CDKN1A ADH4 PDE8B CASP1 PTPRC ABCC1 IL10 SPHK2 CYP1A1 PSEN1 AGTR1 PIK3CB SIRT1 IGFBP1 MAPK14 CHRNA4 AHR CREBBP CASP8 CYP3A4 TLR4 PLIN2 CCL5 MAPK1 ZAP70 CXCL8 F9 FBP1 HPRT1 CASP3 SCN5A CYP11B2 HNF4A NOS3 CTSD CES1 MAPT MME CEBPB NT5E SLC6A3 AKT1 TGFB1 BCL2 PLG ACE AKR1B1 TNFRSF1A PPARA AKT3 CX3CR1 ABCG2 LYN ABCB1 CYP19A1 F2 MSR1 PLA2G6 PSEN2 DHFR EIF2AK2 ALPL NR3C2 GSTP1 FFAR4 REN ESR2 ALB MIF LIPA CTRC PIK3CA MAPK3 GSTK1 NR5A2 CTSB CFTR GAPDH SCD JAK2 GCK MMP9 CNR1 ACHE ERBB2 TYR BRAF OGG1 FGFR1 G6PD
